Gene lists read by software from the paper's tables and supplementary files (Rummagene). Names were converted to human gene symbols, whatever the organism studied; row order is not kept.

Genes (5): BDNF, COMT, OPRM1, OXTR, TPH2
Column: Supplementaryfile1.docx-0-Gene; Supplementaryfile1.docx-1-Gene; Supplementaryfile1.docx-2-Gene; Supplementaryfile1.docx-3-Gene; Supplementaryfile1.docx-4-Gene

Paper: PMC12647084
